Paper: PMC7593595
Gene lists read by software from the paper's tables and supplementary files (Rummagene). Names were converted to human gene symbols, whatever the organism studied; row order is not kept.

Column: Table_2.XLSX-Sheet1-GENE_SYMBOL
Caption: and CXCR2, were higher in bone metastasis than in lymph node metastasis (Figures 1A,B, **Supplementary Table 2**)  Gene set enrichment analysis of the distribution of the expression of the 262 KEGG Cytokine–Cytokine Receptor Interaction pathway component genes. This table includes Gene symbol, Rank in gene list, Rank metric score, Running enrichment score (ES), and Core enrichment. Ranking in gene list represents position of the gene in the ranked list of genes. Rank metric score represents score used to position the gene in the ranked list. Running ES represents the enrichment score at this point in the ranked list of genes. Genes with a Yes value in core enrichment column contribute to the leading-edge subset within the gene set. The 99 leading edge genes were included in Cytokine-Cytokine Receptor Interaction pathway component genes. Among them, five gene are CXC chemokines/ receptors (CXCL1, CXCL3, CXCL6, CXCR1, and CXCR2)  Click here for additional data file
Genes (262): ACVR1 ACVR1B ACVR2A ACVR2B ACVRL1 AMH AMHR2 BMP2 BMP7 BMPR1A BMPR1B BMPR2 CCL1 CCL11 CCL13 CCL14 CCL15 CCL16 CCL17 CCL18 CCL19 CCL2 CCL20 CCL21 CCL22 CCL23 CCL24 CCL25 CCL26 CCL27 CCL28 CCL3 CCL3L3 CCL4 CCL4L2 CCL5 CCL7 CCL8 CCR1 CCR10 CCR2 CCR3 CCR4 CCR5 CCR6 CCR7 CCR8 CCR9 CD27 CD40 CD40LG CD70 CLCF1 CNTF CNTFR CRLF2 CSF1 CSF1R CSF2 CSF2RA CSF2RB CSF3 CSF3R CTF1 CX3CL1 CX3CR1 CXCL1 CXCL10 CXCL11 CXCL12 CXCL13 CXCL14 CXCL16 CXCL2 CXCL3 CXCL5 CXCL6 CXCL8 CXCL9 CXCR1 CXCR2 CXCR3 CXCR4 CXCR5 CXCR6 EDA EDA2R EDAR EGF EGFR EPO EPOR FAS FASLG FLT1 FLT3 FLT3LG FLT4 GDF5 GH1 GH2 GHR HGF IFNA1 IFNA10 IFNA13 IFNA14 IFNA16 IFNA17 IFNA2 IFNA21 IFNA4 IFNA5 IFNA6 IFNA7 IFNA8 IFNAR1 IFNAR2 IFNB1 IFNE IFNG IFNGR1 IFNGR2 IFNK IFNL1 IFNL2 IFNL3 IFNLR1 IFNW1 IL10 IL10RA IL10RB IL11 IL11RA IL12A IL12B IL12RB1 IL12RB2 IL13 IL13RA1 IL15 IL15RA IL17A IL17B IL17RA IL17RB IL18 IL18R1 IL18RAP IL19 IL1A IL1B IL1R1 IL1R2 IL1RAP IL2 IL20 IL20RA IL20RB IL21 IL21R IL22 IL22RA1 IL22RA2 IL23A IL23R IL24 IL25 IL26 IL2RA IL2RB IL2RG IL3 IL3RA IL4 IL4R IL5 IL5RA IL6 IL6R IL6ST IL7 IL7R IL9 IL9R INHBA INHBB INHBC INHBE KDR KIT KITLG LEP LEPR LIF LIFR LTA LTB MET MPL NGFR OSM OSMR PDGFA PDGFB PDGFC PDGFRA PDGFRB PF4 PF4V1 PLEKHO2 PPBP PRL PRLR RELT TGFB1 TGFB2 TGFB3 TGFBR1 TGFBR2 TNF TNFRSF10A TNFRSF10B TNFRSF10C TNFRSF10D TNFRSF11A TNFRSF11B TNFRSF12A TNFRSF13B TNFRSF13C TNFRSF14 TNFRSF17 TNFRSF18 TNFRSF19 TNFRSF1A TNFRSF1B TNFRSF21 TNFRSF25 TNFRSF4 TNFRSF6B TNFRSF8 TNFRSF9 TNFSF10 TNFSF11 TNFSF12 TNFSF13 TNFSF13B TNFSF14 TNFSF15 TNFSF18 TNFSF4 TNFSF8 TNFSF9 TPO TSLP VEGFA VEGFB VEGFC VEGFD XCL1 XCL2 XCR1

Column: fmolb-07-579874.nxml--Chemokine
Caption: further identified CXCL10 as an independent predictor of the existence of lymph node metastases (**Table 3C**)  Lymph node metastasis predictive model with CXC chemokines/receptorsPSA (Preoperative)Primary Gleason ScoreCXCR1CXCL5CXCR3CXCL10
Genes (12): CXCL1 CXCL10 CXCL11 CXCL12 CXCL13 CXCL14 CXCL16 CXCL2 CXCL3 CXCL5 CXCL6 CXCL9

Column: fmolb-07-579874.nxml--N0_n
Genes (21): ACKR3 CXCL1 CXCL10 CXCL11 CXCL12 CXCL13 CXCL16 CXCL2 CXCL3 CXCL5 CXCL6 CXCL8 CXCL9 CXCR1 CXCR2 CXCR3 CXCR4 CXCR5 CXCR6 PF4 PPBP
